Source: Rummagene, which extracts columns of genes from supplementary tables. Genes are given as human symbols even where the study used another organism, and not in the table's order.

Genes (60): AFF3, BAZ1A, ASXL1, BCL2, APOBEC3B, AR, BCL10, ACVR1, ARHGAP5, APEX1, BLM, AXL, AKT3, ALK, BCL11A, AXIN1, B2M, APTX, BCL6, AEN, BCORL1, ALKBH2, ACVR2A, BIRC5, AXIN2, ABCB11, BCL2L1, AKT2, AFF4, ATRX, APLF, ABI1, ANK1, ACVR1B, BAP1, ATM, ATP2B3, ATP1A1, BCL11B, ARAF, APC, BIRC3, ARNT, ABL1, BARD1, ACKR3, AMER1, AREG, ABRAXAS1, AKT1, ALKBH3, APEX2, ATRIP, BCOR, ARID2, ARID1B, AURKA, ARID1A, ATR, ACSL3
Column: 10120_2025_1621_MOESM2_ESM.xlsx-Table_S2-Table_S2_733-gene_NGS_panel_that_used_for_baseline_plasma_ctDNA_sequencing

Genes (60): CD79B, CBFB, CDX2, CHIC2, CDKN2B, CCNO, CHD1, CD79A, CASP8, CBLB, CEBPA, CENPX, CARS1, CCDC6, BTK, CARD11, CANT1, CBL, CDKN2A, BUB1B, CCND3, CHEK1, CBFA2T3, CDK7, CDK4, CCND2, CHD4, CDC73, CCNB1IP1, BTG1, CDKN1B, CCNE1, CDKN1A, BRAF, CCNH, CDKN1C, CDKN2C, CHD2, CDH10, CENPS, BMP5, CALR, CDK12, CAMTA1, CHAF1A, CDH11, CDH1, CDK6, CETN2, CCND1, CHEK2, CDK8, BRCA2, BRD4, CD274, CACNA1D, BRIP1, CDK2, BRCA1, BMPR1A
Column: 10120_2025_1621_MOESM2_ESM.xlsx-Table_S2-Unnamed_1

Genes (60): CLK2, CREB3L2, DDIT3, CRBN, CTR9, DDX5, CTCF, CXCR4, DCLRE1A, DPYD, CYSLTR2, DDB1, DICER1, DOCK8, DAXX, DDX3X, CUL3, CUL4A, CRTC3, CLIP1, DMC1, DCLRE1C, CNBP, CUL5, EBF1, DUT, CIC, DROSHA, CREBBP, DDB2, CLTCL1, CTNNB1, DIS3L2, DNM2, CSF3R, CRNKL1, CTNND2, EED, CSF1R, CRLF2, CIITA, CRKL, CYLD, DKC1, DDX6, DNMT1, DIS3, CREB3L1, DNMT3A, CYP17A1, CNOT3, COL7A1, DDR2, CUL1, CUX1, EGFR, DNTT, DCLRE1B, DDX10, CRTC1
Column: 10120_2025_1621_MOESM2_ESM.xlsx-Table_S2-Unnamed_2

Genes (60): EPCAM, FANCE, EXT2, EREG, FANCL, ELL, ERF, EP300, ERCC5, ERC1, EPAS1, EPHA7, EPS15, ETNK1, ELF3, EWSR1, ERBB4, FAM47C, EZR, FANCI, FANCB, EIF3E, EME1, FANCF, FAAP100, FAAP20, ERCC4, ESR1, FANCC, FAAP24, FAN1, EXO1, FANCM, ELOA, ERCC3, ENDOV, EIF4A2, FANCG, ERCC2, EPHA3, ERRFI1, ETV6, FANCA, EPHB1, ERCC1, FAM135B, EME2, ELANE, FAH, ERCC6, ERBB2, FANCD2, ERCC8, ELK4, EMSY, EXT1, ERBB3, EPHA2, EZH2, ELF4
Column: 10120_2025_1621_MOESM2_ESM.xlsx-Table_S2-Unnamed_3

Genes (60): GPC3, HEY1, FES, GSTT1, GTF2H1, FGF4, GATA3, FGFR1, FLT4, FOXL2, G6PD, GNAS, FAT1, FOXA1, GSK3B, HELQ, H3-3A, GTF2H4, HES1, HDAC1, GAS7, FLT3, HDAC2, FAS, GLI2, GLI1, FLT1, FGF19, FH, FGFR4, GNA11, GBA1, H2AX, GTF2H5, GFI1, FAT4, FBXW7, GATA1, FGF3, GRB2, GRIN2A, FUS, FGFR2, FOXP1, FEN1, GTF2H3, GALNT12, GNA13, GREM1, FRK, FLCN, GATA2, GLI3, GJB2, FGFR3, GEN1, FHIT, GNAQ, FRS2, FUBP1
Column: 10120_2025_1621_MOESM2_ESM.xlsx-Table_S2-Unnamed_4

Genes (60): LIFR, HUS1, HIP1, IDH2, LCK, KNL1, HNF1A, HOXA11, KMT2D, IKBKE, LATS1, KCNJ5, IL6ST, KMT2A, HRAS, JAK2, LMNA, HOXB13, IGF2, KIT, IDH1, LMO1, HOOK3, LIG4, IRS2, KDM6A, KRAS, LIG1, H3C2, KDM5A, ITGAV, LASP1, IL7R, LIG3, HLTF, HMBS, HFE, KDM5C, LEF1, JAK1, KLF4, LRP1B, KEAP1, HMGA2, HGF, INPP4B, HIF1A, JMJD1C, LATS2, KDR, HFM1, ITK, HNRNPA2B1, JUN, KMT2C, JAK3, IKZF1, IGF1R, HMGB1, HUS1B
Column: 10120_2025_1621_MOESM2_ESM.xlsx-Table_S2-Unnamed_5

Genes (60): MAD2L2, MSH3, MSH6, NABP2, NCOR2, NF2, MYCN, MAP2K2, MYC, NEIL3, NBN, MLH3, NCOR1, MUTYH, NCOA3, MLH1, MMS19, MET, MNAT1, NDRG1, MED12, MAP2K1, MPL, LZTR1, MEN1, MDM2, MBD4, MPG, NEIL1, NFIB, MYOD1, MSH4, MDC1, MECOM, MTOR, MTAP, MRE11, NFE2L2, NF1, MAP2K4, MDM4, MSH5, MGA, MPLKIP, MCL1, MYD88, MYB, MAP3K1, MUS81, MSH2, NAB2, MYCL, NEIL2, MITF, MGMT, MAX, MAPK1, MLST8, MLLT3, MEF2B
Column: 10120_2025_1621_MOESM2_ESM.xlsx-Table_S2-Unnamed_6

Genes (60): NKX2-1, PAX3, PIM1, PLXNB1, NSD2, NFKBIA, PALB2, PARP1, PIK3R2, NOTCH3, PER2, PBRM1, PIK3R1, PIK3CD, PDGFRB, PLXNA1, PARP4, NOTCH2, NTRK2, OGG1, PER3, NTRK1, NOP10, NOTCH1, PDPK1, NSD3, NRG1, NTRK3, NOTCH4, NHP2, PAX8, PML, PARP2, PIK3CB, PDGFB, PCDH9, NPM1, PDGFRA, NUP93, PER1, PAK1, NRAS, PAX7, NRG3, PIK3R3, PDCD1LG2, PICALM, PIK3CA, NME1, PARP3, NTHL1, NHEJ1, PCNA, NONO, NUDT1, PHF6, PHOX2B, PLCG2, NT5C2, PAX5
Column: 10120_2025_1621_MOESM2_ESM.xlsx-Table_S2-Unnamed_7

Genes (60): POLG, PRF1, POU5F1, PPP6C, PPP2R2A, POLM, PTPRT, PTEN, PTPRD, PTCH1, PRKDC, PMS1, POLI, PRPF19, RAD23B, POLL, POLD1, PRSS1, RAD1, PPP4R3B, PPP4R2, PRKCH, POLE3, RAD23A, PPP4R3A, PREX2, PSIP1, PRCC, POLQ, PNKP, PRKAR1A, PPP2R1A, PRDM16, POLK, QKI, POLE, PRKACA, PRDM1, PMS2, POLE2, POLE4, POLN, POLD4, RAD21, PRDM9, POLB, PTPN11, PTPN13, POU2AF1, PPP4R4, PPARG, RAD18, PTK6, PPP4R1, PPM1D, PTK2, POLH, POT1, POLD3, RAC1
Column: 10120_2025_1621_MOESM2_ESM.xlsx-Table_S2-Unnamed_8

Genes (60): RNF43, RAD52, RIF1, RAD51C, RPA3, RIT1, RB1, RARA, RNF168, RFC1, RHBDF2, RDM1, RHEB, RAD50, RFC5, RECQL, RFC2, RHOA, RPS6KB1, RET, RRM2B, RAD54L, RBM10, RAD9A, RANBP2, RNF8, RICTOR, RBX1, RECQL5, RFC4, RBBP8, RAD51D, RPA4, REV3L, RUNX1T1, RAP1GDS1, RXRA, RGS7, REV1, RAD9B, RNF4, RAD54L2, RECQL4, RMI1, RUNX1, RAD51B, RPA2, RNF213, RAD54B, RPS6KA3, RAF1, RHOH, RMI2, RASA1, RPTOR, RPA1, ROS1, RAD51, RFC3, RFWD3
Column: 10120_2025_1621_MOESM2_ESM.xlsx-Table_S2-Unnamed_9

Genes (60): SF3B1, SLC34A2, SMO, SMAD3, SDHD, SPEN, SYK, SUZ12, SPTA1, SBDS, SLX1A, SMUG1, TBL1XR1, SOX2, SLX4, SOCS1, SPRED1, SOS1, SH2D1A, SDHC, SDHA, SH2B3, SDC4, SGK1, SRC, SDHB, SLC45A3, STAT3, SLC25A13, SMARCB1, SUFU, TBX3, SMARCA1, SMAD2, SRGAP3, TCF7L2, SETMAR, SMAD4, TCF3, SHOC2, SETD2, SLIT2, SPRTN, STAG2, SMARCA4, SRY, SOX9, SFPQ, SEM1, STK11, SHPRH, SERPINB3, SDHAF2, SLC29A1, SPO11, SRSF2, SERPINA1, SPOP, SMARCA2, SETBP1
Column: 10120_2025_1621_MOESM2_ESM.xlsx-Table_S2-Unnamed_10

Genes (60): TMEM127, TP53, TET2, TSHR, XPA, XPO1, TDG, UBE2N, TOP3B, UROD, TNFAIP3, XPC, TP63, TSC2, TSPAN31, TRAF7, U2AF1, USP6, PEDS1, WT1, TOP2A, TPMT, TSC1, USP1, TFE3, VEGFA, TMPRSS2, UBE2B, TDP1, TGFBR1, TET1, UVSSA, TREX2, VHL, TEAD2, TYK2, TRIM37, UBE2T, WIF1, TOPBP1, UGT1A1, TDP2, XRCC1, UBE2V2, TP53BP1, WDR48, XAB2, TELO2, TIMELESS, UNG, TREX1, UBE2A, WRN, USP8, TCL1A, WAS, TERT, THBS2, TOP3A, TGFBR2
Column: 10120_2025_1621_MOESM2_ESM.xlsx-Table_S2-Unnamed_11

Genes (13): XRCC5, XRCC3, ZFHX3, XRCC4, YAP1, ZNF217, ZNF479, XRCC6, ZNF703, ZBTB16, ZNRF3, ZNF750, XRCC2
Column: 10120_2025_1621_MOESM2_ESM.xlsx-Table_S2-Unnamed_12

Genes (31): JAK3, KIT, AR, KRAS, CDK4, BCL2L11, AKT1, BRAF, FGFR2, ARAF, FGFR3, IDH2, MAP2K1, EGFR, BRCA2, ERBB3, JAK2, FGFR1, GNAS, GNA11, DPYD, ESR1, GNAQ, ALK, CYP2D6, BRCA1, HRAS, IDH1, ERBB2, CYP2C19, CDKN2A
Column: 10120_2025_1621_MOESM2_ESM.xlsx-Table_S3-Table_S3_61-gene_NGS_panel_that_used_for_on-treatment_plasma_ctDNA_sequencing

Genes (30): RAF1, TPMT, NRG1, TP53, MLH1, POLD1, NTRK1, TERT, MSH2, MTOR, STK11, NTRK3, PMS2, ROS1, NRAS, MAP2K2, MDM2, MET, PDGFRB, RET, PTEN, UGT1A1, MSH6, PIK3CA, PDGFRA, PALB2, POLE, SMO, RB1, NTRK2
Column: 10120_2025_1621_MOESM2_ESM.xlsx-Table_S3-Unnamed_1

Genes (7): PIK3CA, MSH6, CDKN2A, TP53, POLD1, CEBPA, IRS2
Column: 10120_2025_1621_MOESM2_ESM.xlsx-Table_S4-Unnamed_1

Genes (10): PPM1D, GNAS, SF3B1, TET2, DNMT3A, CBL, SRSF2, TP53, JAK2, ASXL1
Column: 10120_2025_1621_MOESM2_ESM.xlsx-Table_S5-Unnamed_4

Paper: PMC12378147
